Source: Rummagene, which extracts columns of genes from supplementary tables. Genes are given as human symbols even where the study used another organism, and not in the table's order.

Genes (8): ANPEP, CD14, CD34, FCGR1A, FUT4, MME, NCAM1, PTPRC
Column: 12878_2018_Article_101.nxml--Antigen
Caption: performed by 8-color FCM using fluorochrome conjugated monoclonal antibodies (mAbs) with different specificities (Table **1**)  Specificities, clones, isotypes, fluorochromes and manufacturers of the monoclonal antibodies used in this studyCD10CD11bCD11cCD13CD14CD15CD16CD34CD45CD56CD64HLA-DR

Genes (7): ANPEP, CD14, FCGR1A, FUT4, MME, NCAM1, PTPRC
Column: 12878_2018_101_MOESM3_ESM.docx-0-Parameter
Caption: to the monocytes from normal individuals (p > 0.05) (Fig. 4 and Additional file **3**)  Table S3. FSC and SSC values and MedFI of expression of the molecules under study on monocytes from patients with LR-MDS, as compared to controls. Median (and range) values of the MedFI obtained for each parameter analyzed by FCM in PB monocytes from LR-MDS patients and healthy controls. (DOCX 14 kb)

Paper: PMC5850915
